Paper: PMC9334268
Source: Rummagene, which extracts columns of genes from supplementary tables. Genes are given as human symbols even where the study used another organism, and not in the table's order.

Column: 41598_2022_Article_12683.nxml--Target
Caption: manufacturer’s instructions. Quantitative RT-PCR was performed by co-amplification of the genes of interest [human COL4A**1**]  Gene expression assays used in expression studiesTBPCOL4A1FN1LAMB1AGRNHSPG2VCAM1ICAM1SELE
Genes (9): TBP, VCAM1, SELE, LAMB1, COL4A1, FN1, AGRN, HSPG2, ICAM1
